Paper: PMC11282596 (part 2 of 3)
Gene lists read by software from the paper's tables and supplementary files (Rummagene). Names were converted to human gene symbols, whatever the organism studied; row order is not kept.

Column: 12885_2024_12658_MOESM5_ESM.xlsx-Sheet1-Unnamed_1
Genes (2205): AADAC, AADACL3, AAK1, AARS1, ABCA1, ABCA4, ABCA5, ABCB9, ABCC4, ABCD2, ABCE1, ABHD12B, ABHD14A, ABHD17B, ABHD18, ABHD3, ABHD5, ABL1, ABLIM3, ABRAXAS2, ACADSB, ACBD3, ACE2, ACER3, ACKR2, ACO2, ACSL1, ACSL6, ACSM3, ACTG1, ACTR1A, ACVR1, ACVR2A, ACVR2B, ADAM10, ADAM12, ADAM2, ADAM23, ADAMTS15, ADAMTS17, ADAMTS5, ADAMTS6, ADCY9, ADGRF3, ADGRG2, ADGRG3, ADGRG4, ADGRG6, ADGRL3, ADH7, ADHFE1, ADK, ADORA3, ADPGK, ADRA1A, ADRA2B, AFAP1L2, AFDN, AFF4, AFTPH, AGK, AGL, AGPS, AGTR2, AGXT2, AHCTF1, AHR, AIDA, AKAP6, AKAP7, AKR1E2, ALCAM, ALDH1A2, ALDH6A1, ALG10B, ALG5, ALG6, ALOX15, ALOX5, ALOXE3, AMER1, AMER3, AMFR, AMOT, AMOTL1, ANGPT2, ANKFY1, ANKRD13A, ANKRD17, ANKRD23, ANKRD34B, ANKRD44, ANKRD52, ANKS1B, ANO5, ANO6, ANO8, ANP32E, ANTXR2, ANXA4, AP1G1, AP1S3, AP3S1, APAF1, APBB2, APH1B, API5, APOOL, APPBP2, APPL1, AQP4, AQP9, ARCN1, ARF6, ARFGAP2, ARFGAP3, ARFGEF3, ARG2, ARGLU1, ARHGAP1, ARHGAP12, ARHGAP18, ARHGAP32, ARHGAP33, ARHGAP42, ARHGEF12, ARHGEF15, ARHGEF26, ARHGEF35, ARHGEF38, ARHGEF9, ARID2, ARID4A, ARID4B, ARK2N, ARL15, ARL8B, ARMC1, ARMC3, ARPC2, ARPC5, ARPP19, ARSB, ASAP2, ASB5, ASH1L, ASPH, ASTN2, ASXL1, ASXL3, ATAD2, ATE1, ATF2, ATF6, ATG10, ATG12, ATG13, ATG14, ATM, ATP10D, ATP2B1, ATP2B2, ATP2B3, ATP2C1, ATP5MC3, ATP5MG, ATP6V1C1, ATP6V1C2, ATP6V1E2, ATP8A1, ATP8B1, ATRX, ATXN1, ATXN2L, AURKC, AVPR1A, AXIN2, AZIN1, B3GALNT1, B3GALT2, B3GNT5, B4GALNT1, B4GAT1, B9D1, BAAT, BACE2, BACH1, BACH2, BANF1, BARD1, BAZ2B, BBC3, BBOF1, BBX, BCCIP, BCHE, BCL2L1, BCL2L11, BCL7A, BCL9, BCLAF3, BEAN1, BEND4, BEX4, BICD2, BICRAL, BID, BIRC6, BKGD, BLID, BLOC1S5, BLTP3A, BMI1, BMP2, BMPER, BMPR1B, BNC2, BORCS7, BPIFB2, BRAP, BRD10, BRPF1, BRWD1, BSDC1, BTAF1, BTBD7, BTF3L4, BTG1, BTG2, BTLA, BUB3, C11orf68, C11orf91, C12orf76, C14orf132, C1GALT1, C1QTNF6, C1orf21, C1orf87, C2CD2, C2orf80, C3orf62, C4orf33, C5AR1, C5AR2, C6orf118, C6orf120, C6orf47, C7orf25, C7orf57, C8orf44-SGK3, C9orf152, C9orf153, CA12, CAB39, CACNA1C, CACNA1E, CACNA2D1, CACNB2, CACNG7, CADM2, CADPS, CALCR, CALCRL, CALHM5, CALM3, CALML4, CAMK2N1, CAMK4, CAMTA1, CAPN1, CAPN6, CAPS, CAPZA1, CASK, CASP1, CASP3, CATSPERE, CAV2, CAVIN2, CAVIN4, CBL, CBLB, CBLL1, CBLN4, CBX3, CBX8, CCAR1, CCBE1, CCDC102B, CCDC178, CCDC186, CCDC50, CCDC59, CCDC77, CCDC82, CCDC91, CCDC9B, CCER1, CCKAR, CCL2, CCNC, CCND2, CCNG1, CCNJ, CCR1, CCR5, CCSAP, CCZ1, CCZ1B, CD164, CD2AP, CD36, CD53, CD96, CD99, CDCA2, CDCA7, CDH10, CDH19, CDH6, CDH8, CDHR3, CDK13, CDK14, CDK16, CDK17, CDK5RAP2, CDK8, CDK9, CDKL1, CDKL2, CDKL5, CDKN2AIP, CDYL2, CELF4, CEMIP, CENPK, CENPL, CENPS, CEP120, CEP126, CEP162, CEP43, CEP57, CERKL, CERS6, CETN3, CFAP263, CFAP43, CFAP44, CFAP90, CFAP91, CFAP97, CHCHD3, CHCHD7, CHD2, CHD8, CHD9, CHERP, CHM, CHMP3, CHRD, CHRNA5, CHRNB4, CHRNE, CHST7, CIBAR1, CIITA, CISD3, CITED2, CKAP2, CLCN5, CLCN6, CLDN11, CLDND1, CLEC12B, CLEC17A, CLEC1A, CLEC7A, CLHC1, CLMN, CLOCK, CLP1, CLSTN3, CLTC, CLVS2, CMPK2, CNBP, CNDP2, CNNM3, CNOT6L, CNOT8, CNR1, CNRIP1, CNTLN, CNTN3, COBLL1, COL14A1, COL17A1, COL19A1, COL21A1, COL23A1, COL24A1, COL4A1, COL4A3, COL4A4, COL6A3, COL6A6, COLEC10, COLGALT2, COLQ, COMMD3-BMI1, COPS4, COPS7B, COQ10B, CORIN, COX15, COX6A1, CPD, CPNE8, CPPED1, CPS1, CPSF2, CPT1A, CRACD, CRAMP1, CREB1, CREB3, CREB3L1, CREB5, CREBRF, CREBZF, CREM, CRISP1, CRISP3, CRLF3, CRLS1, CRMP1, CROT, CRX, CSGALNACT1, CSGALNACT2, CSH1, CSN2, CSNK1G1, CSRNP2, CSRNP3, CTAGE8, CTCF, CTDSPL2, CTNNA3, CTSS, CTSV, CTTNBP2, CTTNBP2NL, CTU1, CUL1, CWC25, CXADR, CXorf49, CXorf49B, CYBB, CYLD, CYP4V2, CYREN, DAB2, DACH1, DACH2, DACT2, DARS1, DARS2, DAZAP2, DBT, DCAF10, DCBLD2, DCLK1, DCLK3, DCN, DCP2, DCPH1, DCUN1D1, DCUN1D3, DCUN1D4, DCUN1D5, DCX, DDAH1, DDHD1, DDX18, DDX21, DDX3X, DDX6, DEFA5, DELE1, DENND2D, DENND6A, DEPDC1, DESI2, DEXI, DGKB, DGKH, DGKI, DGKZ, DICER1, DIP2B, DIPK2B, DKK2, DLEU7, DLG5, DLX5, DMGDH, DMRT2, DMRTA1, DNAI7, DNAJA2, DNAJB14, DNAJC21, DNAJC27, DNAJC5, DNAL1, DNHD1, DNM1L, DNM2, DNM3, DNMT3A, DNMT3B, DOCK10, DOK6, DORIP1, DPM1, DPP10, DPP4, DPPA4, DPY19L1, DPY19L2, DPY19L3, DPY19L4, DPYD, DPYSL5, DR1, DRC4, DRD1, DSC3, DSG3, DSTN, DTNA, DUS1L, DUS4L, DUSP12, DUSP16, DUSP5, DYNC1I1, DYNC1LI2, DYNLRB1, DYNLT1, E2F3, EBAG9, EBF1, EBF2, EBF3, ECSCR, EDC3, EDN3, EDNRA, EDRF1, EEF1A1, EEF1E1, EEIG1, EFHD2, EGLN1, EGR2, EGR3, EIF4E, EIF4EBP2, EIF5, EIF5A2, EIF5AL1, ELAC2, ELAVL4, ELK4, ELL2, ELMOD1, ELMOD2, ELOVL5, ELOVL6, EMCN, EMSY, ENAH, ENDOV, ENPP1, ENTPD1, ENTPD5, EPB41L2, EPB41L4B, EPB41L5, EPC1, EPG5, EPHA3, EPHA5, EPHA7, EPHB1, EPN3, EPYC, ERAP1, ERAP2, ERBB4, ERBIN, ERI2, ERICH3, ERLIN2, ETNK1, ETS1, ETS2, ETV1, ETV3, ETV5, EVA1A, EVI2B, EXOC2, EXOC4, EYA3, EYA4, EZH1, FABP5, FADS1, FAM114A1, FAM124A, FAM135A, FAM135B, FAM13B, FAM149B1, FAM168A, FAM169A, FAM170B, FAM180A, FAM199X, FAM204A, FAM234B, FAM237A, FAM78B, FAM8A1, FAM9A, FAS, FAT1, FAT3, FBXL17, FBXL20, FBXO21, FBXO33, FBXO43, FBXO45, FBXO9, FBXW2, FCF1, FDX1, FDXACB1, FECH, FEM1B, FEM1C, FER, FERMT1, FGD4, FGF12, FGF14, FGF2, FGF7, FGF9, FGFR1OP2, FGG, FGL2, FHDC1, FIGN, FIP1L1, FKTN, FLG2, FLRT2, FMN1, FMNL3, FMOD, FMR1, FNBP4, FNDC3A, FNIP2, FOSL2, FOXG1, FOXK1, FOXN2, FOXP1, FOXR2, FRAS1, FREM1, FREM2, FRG2, FRG2C, FRS2, FSD1L, FUBP3, FUT8, FUT9, FYB2, FYCO1, FYN, FZD4, G3BP2, G6PC2, GABARAPL1, GABBR2, GABRA1, GABRA4, GABRA5, GABRB2, GALNT10, GALNT13, GALNT17, GAN, GAREM2, GARIN3, GART, GAS7, GASK1B, GATAD2B, GATC, GATM, GBE1, GBP1, GBP3, GBX2, GCA, GCNT1, GDAP1, GDAP2, GEMIN8, GET1-SH3BGR, GFM2, GGA2, GINS3, GIT2, GJA5, GK, GLCCI1, GLI3, GLIPR1L2, GLIS3, GLRB, GLS, GLUD2, GLYATL2, GMFB, GNA13, GNAO1, GNB4, GNE, GNG12, GNL1, GNPTAB, GOLGA3, GOLGA8A, GOLGA8B, GOLGA8H, GOLM2, GOLT1B, GORASP2, GOSR2, GPAT2, GPAT4, GPATCH1, GPATCH11, GPATCH2, GPATCH2L, GPBP1L1, GPC4, GPC6, GPCPD1, GPD1L, GPHN, GPKOW, GPR12, GPR15, GPR155, GPR158, GPR161, GPR18, GPR180, GPR26, GPR85, GPRC5B, GPSM2, GRB14, GREB1, GRHL3, GRID2, GRIN2A, GRIP1, GRPEL2, GRPR, GSK3B, GSKIP, GSPT1, GTF2E1, GTF3C2, GUCY1A2, GUF1, GXYLT1, GYS1, H2BC18, HABP4, HACD4, HADHB, HAGH, HAND1, HAPLN1, HCAR2, HCAR3, HCCS, HDAC7, HDAC9, HDGFL3, HDX, HERC2, HERPUD2, HES2, HEYL, HFE, HGF, HHEX, HIF1A, HIGD1A, HIPK4, HIVEP3, HK2, HLA-DPB1, HLA-F, HMBOX1, HMGA2, HMGB3, HNRNPD, HNRNPDL, HNRNPL, HNRNPR, HNRNPUL2, HOMER1, HOOK1, HOOK3, HORMAD2, HOXC4, HOXD3, HPGD, HS2ST1, HS6ST2, HS6ST3, HSD17B12, HSD3B2, HSDL2, HSPA13, HTR2A, HTR2C, HTR5A, HYAL1, HYAL4, HYCC2, HYDIN, HYKK, ICMT, ID4, IFIT1, IFIT3, IFIT5, IFNA1, IFNA10, IFNA14, IFNA16, IFNA21, IFNA4, IFNA7, IFRD1, IFT43, IFT57, IGF1R, IGF2R, IGFBP5, IGSF3, IKZF1, IKZF5, IL15RA, IL1A, IL22, IL24, IL2RB, IL7R, IMPA1, IMPG1, INA, INHBC, INMT, INO80D, INPP1, INPP4A, INPP4B, INSIG1, INSYN2A, INTS14, INTS6, IPCEF1, IPO7, IPO9, IQCJ, IRAK3, IRS2, ITPR2, IVNS1ABP, JADE2, JAG1, JAM2, JAM3, JMY, JPH1, JPH3, JTB, JUN, KALRN, KAT2B, KAT6A, KAT6B, KATNAL1, KATNAL2, KATNBL1, KBTBD2, KBTBD8, KCMF1, KCNA1, KCNA4, KCNAB1, KCNB1, KCND2, KCNG4, KCNIP4, KCNJ13, KCNJ15, KCNJ16, KCNK10, KCNMA1, KCNMB4, KCNN3, KCNQ3, KCNQ5, KCTD11, KCTD21, KCTD9, KDF1, KDM1B, KDM5A, KDM6A, KDM7A, KERA, KHDRBS1, KIAA0408, KIAA1143, KIAA1210, KIAA1328, KIF1B, KIF2A, KIF3A, KIF5B, KIFAP3, KITLG, KLF10, KLF11, KLF6, KLF9, KLHDC10, KLHDC8A, KLHDC9, KLHL11, KLHL14, KLHL15, KLHL31, KLHL36, KLHL4, KLHL41, KLHL6, KLHL9, KLRC2, KMT2A, KMT5B, KNCN, KPNA1, KPNA3, KRABD5, KRAS, KRIT1, KRT1, KRT20, KRT26, KRT35, KRT85, KRTAP1-5, KRTAP4-11, KYNU, LAMA1, LAMP2, LAMP3, LASP1, LATS2, LCA5, LCK, LCOR, LCORL, LDAH, LDB3, LDHA, LDLRAD4, LDLRAP1, LETM2, LGALSL, LGI2, LHFPL1, LHFPL2, LHX6, LIFR, LILRA1, LIMCH1, LIN28B, LIN7A, LIN7C, LIPA, LMAN1, LMBRD2, LMLN, LNX2, LOC101059915, LOC102724594, LOC730098, LONRF1, LONRF2, LOX, LPO, LPP, LRATD1, LRATD2, LRCH2, LRP4, LRPAP1, LRRC17, LRRC27, LRRC28, LRRC40, LRRC49, LRRC57, LRRCC1, LRRFIP1, LRRTM2, LRRTM3, LSAMP, LSM14A, LSM14B, LSM8, LTBP2, LUC7L3, LUZP1, LYN, LYPD1, LYSMD3, MACIR, MACO1, MAD2L1, MAF, MAFK, MAGEB18, MAGEE1, MAGI1, MAN1A2, MANF, MAP10, MAP1B, MAP1LC3B, MAP1LC3B2, MAP2K6, MAP3K1, MAP3K13, MAP3K2, MAP3K5, MAP3K7CL, MAP3K8, MAP4K3, MAPK1, MAPK14, MAPK8, MAPK9, MAPRE1, MARCKS, MARCKSL1, MARK3, MASP2, MAST4, MASTL, MATR3, MAVS, MB21D2, MBD6, MBLAC2, MBNL1, MBNL2, MBNL3, MC2R, MCTP1, MCTS1, MCUR1, MDFIC, MDGA2, ME2, MECP2, MED12L, MED13, MED14, MEF2C, MEGF11, MEIS2, MEMO1, MESD, METTL8, MEX3C, MFF, MGAT3, MIB1, MICAL2, MICAL3, MICU3, MID1, MIER1, MIER3, MIGA1, MIGA2, MILR1, MINAR1, MINDY2, MISP, MKLN1, MKRN1, MLIP, MLLT3, MMAA, MMAB, MMACHC, MMD, MMP13, MMP16, MNS1, MOAP1, MOB1A, MORF4L1, MORF4L2, MPC2, MPDZ, MPEG1, MPRIP, MPZ, MRAP, MRPL1, MRPS12, MRPS5, MRTFB, MSI2, MSL3, MSRB2, MSRB3, MTCL2, MTCL3, MTF2, MTHFD2, MTMR7, MTMR9, MTNAP1, MTPN, MTR, MTSS1, MTX3, MUC13, MXD1, MYBL1, MYC, MYEF2, MYF5, MYO19, MYO3B, MYO5B, MYO5C, MYOD1, MYOZ2, MYSM1, MYZAP, NAA20, NAA25, NAA30, NAA50, NACC2, NALF1, NANOS1, NAP1L5, NBEA, NBEAL1, NBN, NBPF1, NBPF11, NBPF14, NBPF15, NBPF20, NBPF8, NBPF9, NCAN, NCOA4, NCOA5, NCOA7, NDEL1, NDRG3, NDST3, NDUFC2, NEBL, NECAP1, NEDD4L, NEDD9, NEFL, NEK2, NEK7, NEK9, NEMF, NETO2, NEUROD1, NF1, NF2, NFE2L2, NFIA, NFIB, NFIL3, NFYA, NGDN, NHLRC3, NID1, NIN, NIPAL2, NIPSNAP3B, NISCH, NIT1, NKIRAS2, NLK, NMUR1, NOCT, NOVA1, NPAP1, NPAS4, NPC1L1, NPL, NPR3, NPRL2, NPY2R, NPY5R, NR1D2, NR2C2, NR2F2, NR3C1, NR3C2, NR4A2, NRCAM, NRG3, NRG4, NSD2, NSG1, NSL1, NSUN7, NT5E, NTMT1, NUAK1, NUBPL, NUCKS1, NUCLEOLIN, NUDT21, NUFIP2, NUP160, OCIAD2, OGA, OGFRL1, OLA1, OLFM3, OMD, ONECUT2, OPA1, OPHN1, OPN3, OR11A1, OR2L13, OR9Q1, OSBPL10, OSBPL8, OSMR, OTUD3, OTUD6B, OVOL1, OXGR1, OXSR1, P2RY1, P3H2, PABIR2, PABIR3, PABPC4L, PAFAH1B2, PAG1, PALM2AKAP2, PAN3, PANK1, PANK2, PAPOLA, PAPPA, PAPSS2, PAQR3, PAQR8, PARM1, PARP11, PARP8, PARPBP, PATZ1, PAX9, PCBP2, PCDH10, PCDH15, PCDH19, PCDH7, PCDHA9, PCDHB3, PCDHB7, PCDHGA11, PCGF6, PCK1, PCLO, PCMTD2, PCSK1, PCSK2, PCSK6, PCTP, PCYOX1, PDAP1, PDE10A, PDE4B, PDE4D, PDE7A, PDE8A, PDGFD, PDHA1, PDHX, PDIA6, PDK2, PDLIM3, PDP2, PDPN, PDS5A, PDSS2, PDZRN3, PEA15, PEAK1, PEDS1-UBE2V1, PEG3, PELI2, PEX2, PEX5L, PFKFB3, PFKFB4, PFN4, PGAP1, PGGT1B, PHACTR1, PHACTR2, PHACTR4, PHC3, PHEX, PHF12, PHF21B, PHF3, PHF6, PHIP, PHLDA1, PHLDA3, PI15, PIAS2, PIGH, PIGQ, PIK3C2A, PIK3CA, PIK3CB, PIK3CD, PIK3CG, PIK3R3, PIM3, PIN1, PITPNB, PITPNC1, PITX2, PKD2L2, PKHD1, PKHD1L1, PKNOX1, PLA2G4A, PLAA, PLCB1, PLCXD3, PLD1, PLD2, PLEK, PLEKHA1, PLEKHA5, PLEKHG3, PLEKHG7, PLEKHS1, PLIN4, PLK3, PLPP3, PLPP5, PLPPR1, PLPPR4, PLSCR5, PLXDC2, PLXNA4, PNMA8A, PNOC, PNPLA4, POF1B, POLH, POU2AF1, PPA2, PPFIA2, PPIL2, PPM1A, PPM1D, PPM1E, PPM1L, PPME1, PPP1R12A, PPP1R3E, PPP2CA, PPP4R4, PPTC7, PRC1, PRDM1, PRDM10, PRDX3, PREPL, PREX1, PRICKLE2, PRKAA1, PRKAA2, PRKAB1, PRKACB, PRKAG2, PRKAG3, PRKAR2A, PRKCA, PRKCB, PRKCD, PRKCH, PRKCI, PRKG1, PRKN, PRKX, PROM2, PRP4K, PRPF18, PRPF19, PRPF38A, PRPF40A, PRPS2, PRR23D1, PRR23D2, PRSS33, PRUNE2, PSD3, PSG1, PSMB1, PSMD5, PSME4, PSMF1, PTAR1, PTBP3, PTCD2, PTCD3, PTCH1, PTEN, PTGER3, PTGS2, PTP4A1, PTPMT1, PTPN1, PTPN14, PTPN3, PTPN4, PTPN9, PTPRF, PTPRG, PUM1, PURB, PURG, PXDN, PXK, PXMP4, PXN, PYROXD1, QKI, R3HDM1, RAB10, RAB14, RAB22A, RAB23, RAB27B, RAB39A, RAB39B, RAB3B, RAB3C, RABEP1, RABGAP1L, RAD1, RAD18, RAD23B, RAD51B, RADX, RAG1, RALA, RALGPS1, RAP1A, RAP1B, RAP1GDS1, RAP2A, RAPGEF1, RAPGEF6, RARB, RASA2, RASAL2, RASGEF1B, RASGRF1, RASSF6, RASSF8, RAVER2, RB1CC1, RBBP4, RBBP5, RBFOX2, RBM20, RBM25, RBM27, RBM39, RBM44, RBM47, RBM5, RBMS3, RBMX, RBMXL1, RBSN, RCBTB2, RCN2, RDH12, RDX, REG3G, RELCH, RELT, REPS2, RERG, RERGL, RFFL, RFX3, RFX6, RFX7, RGN, RGS21, RGS5, RGS7, RGS7BP, RHOJ, RHOQ, RIC1, RICTOR, RIF1, RIMKLA, RIMKLB, RIMOC1, RIMS1, RIMS2, RIOK1, RIOK2, RIOX2, RIPOR2, RLIM, RNASE4, RNF103-CHMP3, RNF11, RNF115, RNF139, RNF141, RNF150, RNF19A, RNF217, RNF34, RNF38, RNF6, ROBO1, ROBO2, ROR1, RP2, RPA3, RPAIN, RPF2, RPGR, RPGRIP1L, RPS6KA5, RPS6KA6, RPS6KB1, RPTN, RRAGD, RRAS2, RRM2, RRM2B, RRN3, RSBN1, RSL1D1, RSPO1, RTKN2, RTL5, RTL6, RUFY2, RWDD2A, RXRA, RYBP, S100A7A, S1PR1, SAMD4B, SAMD5, SAXO1, SAXO6, SBF2, SCAMP1, SCAMP5, SCARB2, SCEL, SCGB1A1, SCGB2A1, SCGB2B2, SCML4, SCN1A, SCN2A, SCN3A, SCN8A, SCN9A, SCP2, SCYL2, SDAD1, SEC14L2, SEC23IP, SEC24A, SEC24C, SEC24D, SEC61G, SEC62, SEL1L, SEL1L3, SELENOI, SELENOT, SELPLG, SEMA3A, SEMA4F, SEMA5A, SEMA6A, SENP7, SEPSECS, SEPTIN3, SERINC4, SERP1, SERPINA5, SERPINB11, SERPINB7, SERTAD2, SERTAD3, SESTD1, SETBP1, SETD7, SETD9, SF3B2, SFI1, SFMBT1, SFXN1, SGCD, SGIP1, SGK3, SGMS2, SGTB, SH2D1B, SH3BGR, SH3BGRL, SH3BP4, SH3GLB1, SH3TC2, SHC3, SHF, SHH, SHISA3, SHISA6, SHISA9, SHMT1, SHOC2, SHOX, SHROOM4, SIAH1, SIK1, SIK2, SIM2, SINHCAF, SIX4, SLAIN1, SLC10A3, SLC11A1, SLC11A2, SLC12A2, SLC12A7, SLC13A3, SLC16A12, SLC16A13, SLC17A3, SLC17A6, SLC19A2, SLC1A2, SLC1A3, SLC1A7, SLC22A6, SLC23A2, SLC24A1, SLC25A21, SLC25A23, SLC25A27, SLC25A4, SLC25A46, SLC25A53, SLC26A9, SLC2A13, SLC30A10, SLC30A5, SLC30A6, SLC38A2, SLC39A8, SLC39A9, SLC44A1, SLC45A4, SLC47A2, SLC4A4, SLC4A5, SLC4A8, SLC5A10, SLC5A12, SLC5A3, SLC60A2, SLC6A15, SLC6A2, SLC71A1, SLC7A1, SLC7A11, SLC7A14, SLC9A6, SLC9A7, SLC9C1, SLCO1A2, SLF2, SLFN13, SLITRK1, SLX4IP, SMAD1, SMAD9, SMAP2, SMARCA1, SMARCAD1, SMC5, SMG8, SMLR1, SMURF2, SNAI2, SNAP91, SNN, SNTB2, SNTG1, SNX13, SNX18, SNX2, SNX21, SNX4, SOAT1, SOCS5, SOCS6, SOCS7, SORCS1, SORL1, SOSTDC1, SOWAHC, SOX13, SOX5, SOX6, SP3, SP4, SPAG7, SPARC, SPATA1, SPATA18, SPATA6, SPATS2L, SPC25, SPCS3, SPEN, SPIB, SPIRE1, SPN, SPOCK3, SPOPL, SPRED2, SPTBN1, SRA1, SRC, SRCAP, SREK1, SRP19, SRP72, SRRM1, SRSF1, SRSF10, SRSF2, SSBP3, SSR1, ST6GALNAC5, ST8SIA3, STAG1, STARD4, STAT1, STAU2, STK17B, STON2, STOX1, STOX2, STRBP, STRIP2, STRN, STS, STX16, STXBP4, STXBP5, STXBP5L, STYX, SUCLG1, SULT1E1, SUSD6, SV2B, SYNC, SYNCRIP, SYNJ1, SYNJ2, SYT11, SYT13, SYT16, SYT2, SYT4, TAB2, TAC1, TADA1, TADA2B, TAF4B, TAF5, TAFA2, TAMALIN, TANC2, TAOK1, TARDBP, TAS2R1, TASL, TASOR, TBC1D8B, TBCA, TBCEL, TBCK, TBK1, TBL2, TBP, TBX18, TBX3, TC2N, TCEA1, TCERG1, TCF12, TCF24, TCF3, TCF4, TCF7, TCF7L2, TCIM, TDRD6, TEAD1, TEC, TECPR1, TECPR2, TECRL, TEDDM1, TENM1, TENM2, TENM3, TENM4, TENT2, TENT5A, TEP1, TESK1, TESPA1, TET1, TET2, TFDP2, TFPI2, TGFBR1, THAP12, THAP6, THBS2, THRAP3, THSD7A, TIAL1, TIMM22, TIPARP, TJP1, TKTL1, TLCD4, TLL1, TLL2, TLR4, TM9SF3, TMCC3, TMED10, TMED4, TMEM100, TMEM115, TMEM116, TMEM120B, TMEM127, TMEM132B, TMEM154, TMEM177, TMEM178B, TMEM182, TMEM196, TMEM236, TMEM237, TMEM248, TMEM260, TMEM33, TMEM47, TMEM65, TMEM69, TMEM97, TMOD2, TMPO, TMPRSS11D, TMPRSS15, TMTC2, TMX2, TNC, TNFSF15, TNIK, TNKS, TNN, TNPO1, TNRC6B, TOMM20, TOX3, TP53RK, TP63, TPCN1, TPD52, TPM3, TPR, TRABD2A, TRAF3IP3, TRAPPC13, TRDN, TRIM2, TRIM21, TRIM33, TRIM36, TRIM4, TRIM5, TRIM71, TRMT9B, TRPC3, TRPM6, TRPS1, TRPV3, TSC22D1, TSC22D2, TSHR, TSHZ1, TSHZ2, TSSK2, TSTD2, TTC14, TTC39A, TTC39C, TTN, TTYH1, TUB, TUBB1, TUBD1, TULP4, TUSC2, TUSC3, TUT7, TWF1, TXNDC16, TXNDC8, TYMS, TYW5, U2AF1, U2SURP, UBA3, UBA5, UBA6, UBASH3B, UBE2D3, UBE2G1, UBE2G2, UBE2V1, UBFD1, UBN2, UBR1, UBR7, UFD1, UFL1, UGCG, UGDH, UGP2, UGT3A1, ULBP1, UMAD1, UNC13C, UNC5C, UNC80, UPF2, UPP2, UQCRQ, URI1, USP10, USP22, USP31, USP49, USP8, USP9X, UTP23, VAMP1, VAMP3, VAPA, VASH2, VAV3, VCAN, VCPIP1, VDAC3, VEGFA, VEZF1, VGLL3, VGLL4, VIRMA, VIT, VPS41, VSIG1, VSNL1, VSTM2A, VSTM4, VWC2, WASF1, WASL, WBP11, WBP1L, WBP2NL, WDFY3, WDR17, WDR3, WDR33, WDR36, WDR37, WDR4, WDR41, WDR47, WFDC13, WFDC5, WFDC6, WIPF1, WIPF2, WLS, WNK4, WNT4, WRNIP1, WTAP, WWC2, XK, XKR4, XPR1, XRCC4, XRN2, XRRA1, YAF2, YIPF6, YME1L1, YTHDF2, YTHDF3, YWHAE, YWHAQ, ZBTB11, ZBTB20, ZBTB24, ZBTB4, ZBTB44, ZBTB7A, ZC3H12B, ZC3H6, ZC3HAV1, ZC4H2, ZCCHC10, ZCCHC14, ZDBF2, ZDHHC21, ZDHHC3, ZEB1, ZEB2, ZFC3H1, ZFHX3, ZFHX4, ZFPM2, ZFX, ZFYVE21, ZHX1, ZHX3, ZIC3, ZKSCAN8, ZMAT3, ZMIZ1, ZMYM1, ZMYM2, ZMYM4, ZNF106, ZNF112, ZNF14, ZNF148, ZNF154, ZNF197, ZNF223, ZNF275, ZNF280C, ZNF281, ZNF286A, ZNF287, ZNF292, ZNF302, ZNF320, ZNF324, ZNF326, ZNF334, ZNF33B, ZNF366, ZNF423, ZNF426, ZNF440, ZNF441, ZNF442, ZNF445, ZNF451, ZNF492, ZNF507, ZNF510, ZNF527, ZNF555, ZNF578, ZNF582, ZNF597, ZNF600, ZNF608, ZNF614, ZNF623, ZNF648, ZNF652, ZNF680, ZNF689, ZNF695, ZNF697, ZNF704, ZNF716, ZNF736, ZNF763, ZNF765, ZNF768, ZNF780B, ZNF786, ZNF793, ZNF800, ZNF805, ZNF821, ZNF829, ZNF92, ZNF99, ZNHIT3, ZNRF3, ZRANB1, ZRANB2, ZSCAN25, ZSCAN31, ZUP1, ZXDB

Column: 12885_2024_12658_MOESM5_ESM.xlsx-Sheet1-Unnamed_3
Genes (511): ABCE1, ABL1, ACBD3, ACVR2B, ADK, AGAP9, AGO3, AGPS, AIDA, AKT2, ALOX15, ANKRD13B, ANKRD36, ANP32A, ARHGEF28, ARID1A, ARID2, ARID3B, ARPP19, ASAP1, ASPA, ATCAY, ATM, BBS1, BCL11B, BCL2L11, BCL2L2, BCL7A, BFAR, BIRC5, BLOC1S3, BMI1, BMPR1A, BOLA3, BRAP, BROX, BTG1, BTG2, BZW1, C11orf98, C15orf40, C2orf68, CACNA2D4, CACNB2, CACNG8, CACUL1, CADM2, CALR, CALU, CAND1, CAPN1, CARHSP1, CASK, CAV1, CBLL1, CCR5, CCSAP, CD38, CDC42SE2, CDH7, CDK6, CDKL2, CEBPD, CELF2, CEP43, CERKL, CIAPIN1, CISD2, CIT, CLCN6, CLOCK, CLPTM1L, CNGB1, CNKSR2, CNNM3, CNNM4, CORO1C, CORO7, COX20, COXFA4L3, CPEB4, CRACD, CRCP, CREB1, CREB5, CREG2, CRKL, CRLF3, CUL3, CXCL8, CXXC4, CYB5D1, CYP20A1, DAZAP2, DDHD1, DDX3Y, DGAT2, DHX33, DIPK2B, DLC1, DLX5, DMAC2L, DMRT2, DNAAF2, DNAJB6, DNAJC10, DNTTIP2, DOCK4, DST, DUSP5, DYNLT1, DYRK3, E2F1, E2F3, EDNRA, EFHD2, EGLN1, EIF2A, ELK1, EMP2, EN2, ENAH, ERI2, ERO1A, ESR2, EXOC2, EXOC8, EXT1, EYA4, FBLIM1, FBXL3, FBXL5, FBXW7, FKBP14, FKBP15, FLVCR1, FLYWCH2, FMNL2, FNIP1, FOXK1, FOXK2, FOXN3, FRK, FRS2, FXN, FYCO1, G6PC1, GABPB1, GABRB1, GAN, GAPVD1, GAS1, GATA6, GDAP1, GINS4, GLIS3, GLRX2, GNAS, GOLIM4, GPAT4, GPCPD1, GPR156, GREM1, GSTO2, GXYLT1, GXYLT2, H4C14, H4C15, HACD4, HARBI1, HECTD1, HELZ, HEPHL1, HERPUD1, HES2, HEXIM1, HLCS, HNRNPA1, HNRNPDL, HNRNPR, HOMEZ, HOXA1, HSPA4L, HTR2A, HUS1, IDE, IFIT1, IGF1R, IGFBP5, IL24, IL6, IL7, IPMK, IPO7, ISG20L2, IVD, JMY, JUN, KBTBD6, KCNJ10, KCNJ2, KCNN3, KHDRBS1, KIAA0408, KIF13A, KIF1C, KIF2A, KIF5B, KIF6, KLHL15, KLHL28, KLHL7, LACTB, LASP1, LAX1, LCE1A, LCLAT1, LCOR, LDHA, LDLR, LIFR, LIN28B, LVRN, LYRM2, MAFK, MAP3K13, MAP4, MAPK8, MAPK9, MBNL1, MCM9, MCTP1, MDM4, MED13, MIDN, MIMS1, MMP1, MMP10, MPLKIP, MRO, MRPL3, MRPS5, MSI2, MTHFD1, MTPN, MXRA7, MYD88, MYO10, NAA30, NARS1, NCALD, NCOA4, NCR3LG1, NDUFA12, NETO2, NFATC2IP, NFYA, NKX2-1, NLGN4X, NOL4L, NPPC, NR2F2, NSD3, NUBPL, NUCLEOLIN, NUDCD1, NUDT3, NUFIP2, NUP50, NUTF2, NWD1, OIT3, OPA3, OSBP, PAPOLG, PARD6B, PARK7, PAWR, PAX6, PCGF6, PDCD10, PDE6A, PDE7A, PDGFA, PDLIM3, PEAR1, PEX26, PFN1, PHF12, PI4K2B, PIGG, PIK3CA, PIM3, PIP5K1A, PLD2, PLEKHA8, PLSCR1, PM20D2, PNKD, POLR1B, POLR2D, POU2F1, POU5F1, PPIE, PPM1D, PPP1CB, PRAMEF7, PRAMEF8, PRDM2, PRICKLE1, PRICKLE2, PRKACB, PRKCA, PRKX, PRNP, PRORP, PRR14L, PSAT1, PTBP2, PTCD3, PTP4A1, PXDN, RAB30, RAB5IF, RAN, RAP2B, RAPGEF1, RAPH1, RASA2, RASAL2, RBBP4, RBFOX2, RBM23, RDH11, RELCH, RGL2, RGS17, RLIM, RMND5A, RNF141, RNF149, RNF152, RNF41, ROCK2, RPP14, RPS15A, RPUSD2, RTL10, RTN2, RUNDC1, RUNX2, SAE1, SCO1, SEC14L3, SEC24D, SEC63, SEMA3D, SEMA4G, SERINC1, SERPINA4, SERTAD3, SESN2, SH3BP4, SH3GLB1, SH3TC2, SHMT1, SHOC2, SINHCAF, SIX1, SKI, SLAIN2, SLC11A2, SLC12A5, SLC19A3, SLC23A1, SLC25A22, SLC25A44, SLC30A6, SLC36A1, SLC36A4, SLC39A9, SLC44A1, SLC45A4, SLC7A6OS, SMAD2, SMAD4, SMAD9, SMCHD1, SMURF2, SNAI1, SNAI2, SNX2, SNX4, SOCS3, SOCS5, SOCS6, SOD2, SON, SOX4, SPATA13, SPATA18, SPTY2D1, SRC, SRGAP1, SSX2, SSX2B, STAC2, STAT1, STOM, SUMO1, SURF6, SYK, SYNM, SZRD1, TAF1D, TAF8, TANGO2, TASOR, TBC1D13, TBC1D8B, TBCEL, TBPL2, TBXA2R, TCF4, TCN2, TERF2, TFAM, TGFA, THRAP3, TIMM50, TIMM8A, TIPARP, TIRAP, TJP2, TM4SF19, TM7SF3, TMED4, TMEM215, TMEM70, TMEM97, TMOD2, TMPPE, TNF, TNFRSF12A, TOP2A, TOPAZ1, TOR1AIP2, TOX4, TP63, TPD52L1, TRIM21, TRIM4, TRIM71, TRIM72, TRIML2, TRIP11, TRMT5, TRNT1, TRPS1, TSC22D2, TSPAN12, TSR1, TUT4, TYMS, UBXN2A, UFL1, UGGT1, UVRAG, VAMP3, VASN, VEGFA, VEZF1, VGLL4, VHLL, VPS26C, VPS35, WARS1, WDR77, WIPF2, WNT10A, YOD1, YWHAE, ZBED3, ZC3H11A, ZCCHC2, ZDHHC21, ZEB1, ZEB2, ZMYM2, ZNF101, ZNF148, ZNF200, ZNF24, ZNF256, ZNF268, ZNF28, ZNF347, ZNF367, ZNF383, ZNF426, ZNF451, ZNF460, ZNF517, ZNF652, ZNF654, ZNF704, ZNF708, ZNF724, ZRANB2, ZUP1, ZWINT
